Source: Rummagene, which extracts columns of genes from supplementary tables. Genes are given as human symbols even where the study used another organism, and not in the table's order.

Genes (11): TAGLN CNN1 MYH11 GAPDH HSPG2 LAMC1 ACTA2 TPM2 LAMA5 LAMB2 MYL9
Column: 41598_2021_Article_92303.nxml--Protein
Caption: (IMAs) (n = 30) previously published from our group5, and found significant correlations between COL4A**1**  Correlations of COL4A1 and COL4A2 to BM proteins and VSMC markers in human ITAs (graphical representation of correlations are shown in Supplementary Fig. 4)R2BMHSPG2LAMA5LAMB2LAMC1VSMCCNN1TAGLNMYH11TPM2ACTA2MYL9OtherGAPDH

Paper: PMC8213747
